Gene lists read by software from the paper's tables and supplementary files (Rummagene). Names were converted to human gene symbols, whatever the organism studied; row order is not kept.

Genes (8): PTPRC, PECAM1, CD19, CD14, CD44, THY1, CD34, NT5E
Column: Data_Sheet_1.DOCX-2-Unnamed_0
Caption: at 37°C, 21%O2 and 5% CO2. UCM-MSCs characterization procedures can be found in the **Supplementary Data**  Click here for additional data file

Paper: PMC7890004
